Source: Rummagene, which extracts columns of genes from supplementary tables. Genes are given as human symbols even where the study used another organism, and not in the table's order.

Genes (11): EDDM3A, EMX2, GRXCR1, HOXB8, KRT24, PATE3, PIP, POU3F3, SEMG1, SEMG2, SULT2A1
Column: medscimonit-25-9991.nxml--Gene_ID
Caption: 2254 upregulated genes (Fold Change >2 or Fold Change <−2, Pαdjust <0.05; Figure 1B, **Table 1**)  Top DEGs generated from PCa tissues and normal controlsATP8A2P1RP11-20F24.2RP11-315E17.1RP3-431C21.1SCARNA21SNORA62SNORA67U6EDDM3AEMX2GRXCR1HOXB8KRT24PATE3PIPPOU3F3RP11-108K14.12SEMG1SEMG2SULT2A1

Paper: PMC6944160
